Gene lists read by software from the paper's tables and supplementary files (Rummagene). Names were converted to human gene symbols, whatever the organism studied; row order is not kept.

Genes (16): GGT1, AGT, GAA, DOCK11, GLYAT, GCA, QPCT, ITGA2B, GGCT, GLS, GCG, SERPINA1, GUCY2C, ATM, MPG, AGA
Column: 1471-2164-7-182.nxml--All_protein_encoding_genes_1
Caption: we will arbitrarily designate as the plus strand for the purpose of discussion, is **3**  Codon usage for the 13 mitochondrial proteins of Nautilus macromphalus. The total number of codons is 3711. Stop codons were not included in this count. Here the plus strand refers arbitrarily to the one that contains cox1ATTATCATAATGACTACCACAACGAATAACAAAAAGAGTAGCAGAAGGGTTGTCGTAGTGGCTGCCGCAGCGGATGACGAAGAGGGTGGCGGAGGG

Paper: PMC1544340
